Gene lists read by software from the paper's tables and supplementary files (Rummagene). Names were converted to human gene symbols, whatever the organism studied; row order is not kept.

Genes (7): CEP290, ADGRV1, USH1C, ZNF408, USH2A, PCDH15, CDH23
Column: mmc1.pdf-0-Gene; mmc2.pdf-10-Gene

Genes (5): USH2A, CDH23, MYO7A, ADGRV1, PDE6H
Column: mmc1.pdf-2-Unnamed_2; mmc2.pdf-12-Unnamed_2

Paper: PMC11612772
